Paper: PMC11715445
Source: Rummagene, which extracts columns of genes from supplementary tables. Genes are given as human symbols even where the study used another organism, and not in the table's order.

Column: 13023_2025_Article_3540.nxml-Table_2-Gene
Genes (14): NARS2 AIFM1 SLC52A2 FDXR TWNK ATP1A3 POGZ MYO7A MPZ TIMM8A OPA1 WFS1 FXN TMEM126A

Column: 13023_2025_3540_MOESM2_ESM.xlsx-Gene_list-Gene_list
Genes (22): POGZ TWNK NEFL FXN ABHD12 TMEM126A NDRG1 MYO7A SLC52A3 SLC52A2 ATP1A3 AIFM1 PMP22 NARS2 MFN2 CLPP MPZ WFS1 TRPV4 TIMM8A FDXR OPA1

Column: 13023_2025_3540_MOESM2_ESM.xlsx-MF-geneID
Genes (14): FXN ATP1A3 TRPV4 AIFM1 MYO7A NARS2 SLC52A2 CLPP NDRG1 WFS1 NEFL TWNK ABHD12 OPA1
